Source: Rummagene, which extracts columns of genes from supplementary tables. Genes are given as human symbols even where the study used another organism, and not in the table's order.

Genes (5): TNS1, CFD, NPB, HP, DMPK
Column: fpls-09-01568.nxml--Trait
Caption: indirect and total effects of reproductive traits on seeds yield are presented in Table **4**  Path analysis showing direct and indirect effect of different traits on seed yield in M2 generation of Kabuli chickpeaDFDMHPHFPNPBNSPTPPTNSHSW

Paper: PMC6220596
